Paper: PMC11433701
Source: Rummagene, which extracts columns of genes from supplementary tables. Genes are given as human symbols even where the study used another organism, and not in the table's order.

Column: molecules-29-04288.nxml-Table_5-Peak
Genes (6): F5, ATP5PF, F8, F7, F3, F10

Column: molecules-29-04288.nxml-Table_6-Peak
Genes (6): F8, ATP5PF, F2, F3, F5, F7
